Paper: PMC6320602
Source: Rummagene, which extracts columns of genes from supplementary tables. Genes are given as human symbols even where the study used another organism, and not in the table's order.

Column: 13223_2018_317_MOESM1_ESM.docx-0-Gene
Caption: expected. Analysis of all variants were performed according to a standard pipeline described previously [**1**]  Additional file 1: Table S1. Homozygous (autosomal) and hemizygous (X-linked) variants identified by whole exome sequencing. Table S2. Summary of genetic and clinical characteristics of patients with hypomorphic/atypical X-linked severe combined immunodeficiency
Genes (7): GDI1 IL2RG MUC4 P2RY4 POTED STARD8 STK26
